Paper: PMC12605734
Source: Rummagene, which extracts columns of genes from supplementary tables. Genes are given as human symbols even where the study used another organism, and not in the table's order.

Column: HIS-87-904.nxml-Table_3-Case_3_AciCC
Genes (9): AURKA, BRCA1, CBL, KIT, KMT2A, MLH3, NOTCH1, NRG1, TP53

Column: HIS-87-904.nxml-Table_3-Unnamed_6
Genes (6): ERBB3, FOXP1, GATA3, PIK3CA, PIK3R1, TP53

Column: HIS-87-904.nxml-Table_3-Unnamed_9
Genes (9): ERBB4, ESR1, FANCE, FOXP1, GRM3, NF1, PRDM1, PTEN, TSC1
